Paper: PMC3706150
Source: Rummagene, which extracts columns of genes from supplementary tables. Genes are given as human symbols even where the study used another organism, and not in the table's order.

Column: jmbe-14-131.nxml--Sample
Caption: lower σ and higher EI are detected in their culture supernatants compared to water (**Table 1**)  Surface tension and emulsification index as examples of the data obtained from supernatants from isolated diesel-degrading bacteriaWaterM9 BrothControl strainG1G3G4G5G6G8
Genes (5): BAG6, C6orf47, CLIC1, GPANK1, PRB3
